Paper: PMC6979368
Source: Rummagene, which extracts columns of genes from supplementary tables. Genes are given as human symbols even where the study used another organism, and not in the table's order.

Column: 12964_2019_Article_505.nxml--Unnamed_0
Caption: angiogenin, ENA-78 (also known as CXC motif chemokine ligand 5), HGF (hepatocyte growth factor), IL-**6**  Genes differentially regulated in 3D CAF spheroids compared to 2D cultureIL1BPTGS2CXCL5IL11IL24CXCL2IL13RA2IL6CCL20IL8IL1AIL33CCL7IRAK2IL18R1IL1R1TNFAIP3CCRL1LOC651872ISG20CXCL1IL4RTNFAIP6IL1RNINSIG1TNFSF10CCL3L1PTGER4IL1F9IL7RIL23AIFRD1INSIG2ECM-receptor interactionTNCLAMB3THBS2COL4A6COL4A1ITGA2COL4A2Fatty acid metabolismACSL4ACADVLACSL1
Genes (38): ANKHD1, CCPG1, CDC45, CHEK1, E2F2, EGR1, FERMT2, FOS, FOXM1, GDF15, GINS2, H2AX, HMMR, HSPH1, ID3, KIF11, LARP6, MYLIP, NCAPD2, PCLAF, PFKFB4, PLAUR, PPARG, SAT1, SH3GLB1, SLC3A2, SLC45A3, SPIRE1, SQSTM1, TK1, TPX2, TRIB3, TUBA1A, TYMS, UHRF1, UPP1, ZFAND2A, ZYX

Column: 12964_2019_Article_505.nxml--Symbol
Genes (17): AKR1C3, AKR1C4, CYP3A5, DHCR24, DHCR7, HSD11B2, HSD17B7, LSS, MSMO1, SC5D, UGT1A1, UGT1A3, UGT1A6, UGT2B10, UGT2B11, UGT2B17, UGT2B7

Column: 12964_2019_Article_505.nxml--Inflammation
Genes (41): ACADVL, ACSL1, ACSL4, CCL20, CCL3L1, CCL7, COL4A1, COL4A2, COL4A6, CXCL1, CXCL2, CXCL5, CXCL8, IFRD1, IL11, IL13RA2, IL18R1, IL1A, IL1B, IL1R1, IL1RN, IL23A, IL24, IL33, IL36G, IL4R, IL6, IL7R, INSIG1, INSIG2, IRAK2, ISG20, ITGA2, LAMB3, PTGER4, PTGS2, THBS2, TNC, TNFAIP3, TNFAIP6, TNFSF10

Column: 12964_2019_505_MOESM3_ESM.xlsx-LNCAPCAFvsLNCAP3D-Symbol
Caption: Cells were seeded into 75cm**2**  Additional file 2. Array data mono vs co-cultures
Genes (400): ABCB6, ABCC4, ABCC5, ACACA, ACAD8, ACLY, ACOT7, ADAM15, AGO2, AHNAK2, AIF1L, AKR1B1, ALDH18A1, ALDH1B1, ALDH3B2, ALG3, ALG8, ANAPC1, ANGPT2, ANKFY1, APP, ARHGAP19, ASF1B, ASPM, ATAD2, ATOX1, ATP1A1, AURKA, AURKB, B3GALT6, BCHE, BEX4, BIRC3, BIRC5, BMS1, BSG, BUB1, BUB3, BZW2, CA12, CANT1, CBX2, CBX6, CCAR2, CCL20, CCM2, CCNA2, CCNB1, CCNB2, CCND1, CCNF, CCT3, CD276, CD44, CDC20, CDC25A, CDC25B, CDC45, CDC7, CDCA3, CDCA5, CDCA7, CDCA8, CDKN2C, CDT1, CENPF, CENPM, CEP55, CFB, CGN, CHD4, CKAP2L, CKAP4, CKMT1A, CKS2, COL3A1, COL4A5, COL6A3, COL8A1, COLGALT1, CPB1, CRYAB, CSDE1, CTPS1, CTSZ, CXCL8, CYFIP1, CYP2J2, DCAF8, DCN, DDIT3, DDR1, DHCR24, DHCR7, DHX15, DHX37, DLGAP5, DNMT1, DTX2, DYNC1H1, E2F2, EDC4, EFHD2, EIF3B, EIF4G1, ELOVL6, ENTR1, ENTREP3, EPHX1, EPN3, EXO1, F2RL1, FAAP100, FANCD2, FANCI, FASN, FASTKD5, FAT1, FBXL6, FCGBP, FEN1, FGL1, FKBP5, FOXM1, FRMD8, G6PD, GASK1B, GBP2, GCN1, GEMIN4, GINS2, GINS3, GLA, GPER1, GRHL2, GRINA, GSTA1, GUCD1, H2AC6, HERPUD1, HFE, HILPDA, HINT3, HIPK2, HJURP, HLA-A, HLA-B, HLA-DRA, HLA-F, HMGA1, HMGCS2, HMMR, HNRNPD, HOXB13, HPS6, HSPD1, ID1, IDH2, IGF2R, IGFBP2, IGFBP3, IGFBP5, IL18BP, IL32, ILF3, IMPA2, INTS1, IRF1, JUNB, KCNMA1, KIF20A, KIFC1, KLF6, KNTC1, LAMA5, LCN2, LCP1, LDLR, LGALS1, LGALS8, LMNB1, LMNB2, LRG1, LRP5, MAFB, MALL, MAN1B1, MANEA, MAP1B, MCM10, MCM2, MCM3, MCM4, MCM6, MCM7, MELK, METTL13, MMP3, MMP7, MPZL1, MPZL2, MSN, MSRB1, MVP, MXD4, MYH9, MYO5C, NCAPD2, NCAPG, NCLN, NEK2, NEMP1, NEURL3, NFKB1, NFKBIA, NHERF1, NMU, NOL6, NOMO1, NOMO2, NOP2, NOS3, NPC1, NUCB2, NUDT1, NUP205, NUSAP1, OGDH, OGT, OIP5, OVGP1, PABPN1, PARP1, PARP10, PARP9, PBK, PCDHB2, PDSS1, PDXK, PEG3, PFAS, PGK1, PHLDA1, PI3, PIEZO1, PIK3R2, PIMREG, PITRM1, PKM, PLA2G2A, PLAAT4, PLEKHF1, PLEKHG3, PLK4, PLPP1, PLPPR1, PMEPA1, POC1A, PODXL2, POLA2, POLE2, POLE3, POLQ, POLR2A, POLR3B, PPP1R10, PPP6R3, PRC1, PRKACB, PRKDC, PROM2, PRR15L, PRRC2A, PRRC2C, PRUNE2, PSME3, PTGS2, PTMS, PTTG1, QSOX1, RACGAP1, RAD51AP1, RBBP9, RBM14, RBPMS2, RFC5, RHBDF2, RHOU, RMI2, RPL29, RPRML, RPS24, RPS7, RRBP1, RRM2, RTN1, S100A6, S100P, SACK1D, SACK1H, SAFB, SAPCD2, SCARB1, SCNN1A, SDC1, SEL1L3, SERPINA3, SH3BP4, SHMT1, SHROOM3, SLC12A9, SLC16A3, SLC20A1, SLC25A10, SLC25A19, SLC2A6, SLC33A2, SLC35B2, SLC37A4, SLC44A2, SLC4A7, SLC5A6, SMAD6, SMC4, SMCO4, SMG7, SNAPC4, SOD2, SPC24, SPG7, SPRY1, SRRT, SRSF2, SRSF6, SRSF7, ST3GAL1, STAT3, STC1, STIL, STK36, STX19, SUPT16H, SUPV3L1, SUV39H1, TAP1, TAPBP, TBC1D14, TCEA1, TFIP11, TFRC, TGFBI, TGFBR3, THEM6, TIMELESS, TIMP1, TK1, TMEM109, TMEM132A, TMEM158, TMEM62, TMEM79, TMSB15A, TNFRSF1A, TOP2A, TOP2B, TPR, TPX2, TRIP13, TRRAP, TSC22D1, TSPAN17, TST, TTF2, TUBA1A, TUBA1B, TUBA1C, TUBA3D, TUBA4A, TUBB, TUBG1, TXNIP, TYMS, UBA1, UBAP2L, UBE2C, UBE2G1, UBE2T, UBE2Z, UHRF1, VARS2, VCP, VCX2, VCY, VWA1, WDR33, XPOT, XXYLT1, YWHAZ, ZDHHC5, ZWILCH

Column: 12964_2019_505_MOESM3_ESM.xlsx-DUCAPCAFvsDUCAP3D-Symbol
Caption: Cells were seeded into 75cm**2**  Additional file 2. Array data mono vs co-cultures
Genes (1228): A2M, AAGAB, ABCC5, ABCG1, ABI3BP, ABTB3, ACO1, ACOT2, ACOT9, ACOX2, ACP3, ACSL4, ACSL5, ACTA2, ACVR1, ACVR1B, ACVRL1, ADAP2, ADAR, ADARB1, ADGRG6, ADGRL2, ADIPOR2, ADK, ADM, ADO, ADORA2B, AGA, AGAP3, AGO2, AGR2, AGR3, AHNAK, AHR, AKAP12, AKAP13, AKR1B1, AKR1C3, AKR1C4, AKT1, ALCAM, ALDH1A1, ALDH1A3, ALDH3A1, ALDH3B2, ALPP, ALYREF, AMACR, ANG, ANGPTL2, ANKFY1, ANKRD10, ANKRD13A, ANKRD29, ANKRD50, ANO1, ANXA1, ANXA3, AOX1, APLP2, APOBEC3C, APOBEC3G, APOL3, AR, ARFGAP3, ARHGAP17, ARHGAP32, ARHGDIB, ARHGEF16, ARHGEF3, ARHGEF5, ARHGEF7, ARMCX6, ARPC1B, ASAP1, ASAP3, ASB9, ASCC3, ASNS, ASPH, ASRGL1, ATF3, ATF4, ATG2A, ATL3, ATOH8, ATP10B, ATP1A1, ATP1B1, ATP2A2, ATP5MK, ATP6V0A1, ATP6V0D1, ATP6V0E1, AUTS2, B2M, B3GALNT1, B3GAT1, BACE2, BAIAP2L1, BAX, BCAP29, BCAR1, BCAS1, BCAT1, BCL11A, BCL3, BEX1, BEX2, BEX3, BEX4, BIRC3, BMF, BMP2, BMPR2, BNIP5, BPHL, BRD3, BSG, C17orf67, C19orf33, C1QTNF1, C1QTNF6, C1S, C1orf115, C1orf116, C21orf58, C2CD4A, C2CD4B, C2orf69, C5, C5orf46, C9orf152, CA1, CA12, CA2, CACFD1, CADM1, CALD1, CALML4, CALR, CALU, CAMP, CANT1, CAP2, CAPN13, CAPS, CASP4, CASP7, CAST, CASZ1, CAV2, CAVIN1, CCAR2, CCDC88C, CCDC93, CCL2, CCL20, CCNA1, CCND1, CCND2, CCT6A, CD276, CD55, CD63, CD68, CD74, CD82, CDC42BPB, CDH10, CDH11, CDH17, CDK6, CDKN1A, CDKN2A, CDX2, CEACAM1, CEACAM5, CEACAM6, CEACAM7, CEBPD, CELSR3, CEMIP, CEMIP2, CEP350, CFAP418, CFB, CFD, CFLAR, CGN, CGNL1, CHD7, CHERP, CHGA, CHN2, CHRNA1, CIB1, CISD1, CLDN1, CLDN10, CLDN12, CLDN14, CLDN23, CLDN8, CLEC2D, CLIP3, CLK3, CLN3, CLRN3, CMTM7, CNDP2, CNIH1, CNN2, CNN3, COBLL1, COL12A1, COL13A1, COL17A1, COL1A1, COL1A2, COL22A1, COL3A1, COL4A1, COL6A3, COL7A1, COP1, COQ10B, CORO2A, COXFA4L3, CPB1, CPD, CPE, CPVL, CRABP1, CRABP2, CRCP, CREB5, CRELD2, CROT, CRTAP, CRYM, CRYZ, CSF2RA, CSNK1G2, CSNK2A2, CSRNP1, CST1, CST2, CTCFL, CTDSP2, CTHRC1, CTNNA1, CTSC, CTSD, CTSE, CTSK, CTSZ, CX3CL1, CXCL1, CXCL10, CXCL2, CXCL5, CXCL6, CXCL8, CXCR4, CXXC5, CYB561A3, CYB561D1, CYB5R2, CYB5R3, CYBC1, CYP2J2, CYP3A5, CYP4B1, CYP4F11, CYP4F12, CYP4F3, CYSTM1, CYTH1, DAPK1, DAZAP2, DCAF4, DCBLD2, DCN, DDC, DDR1, DECR1, DENND11, DENND4C, DEPP1, DERA, DGCR2, DHCR24, DHCR7, DHRS7, DIAPH1, DIO2, DIP2B, DKK1, DKK3, DMC1, DMKN, DNAAF11, DNTTIP1, DOP1B, DPP3, DPYSL3, DRAM1, DTWD2, DTX2, DUSP1, DUSP23, DUSP4, DUSP5, DUSP6, DYNC1H1, E2F5, EAF2, ECD, ECM2, EDN2, EDNRB, EEF1E1, EEIG1, EFCAB14, EFNA1, EGLN3, EGR1, EHD1, EIF1AX, EIF3M, EIF4G1, EIF4G2, EIF4G3, EIF6, ELAPOR1, ELAVL2, ELF1, ELF3, ELL2, EML3, EPAS1, EPHX1, ERAP2, ERBB3, ERP27, ESD, ETFB, ETV5, ETV6, F3, F5, FABP4, FABP5, FAM110A, FAM135A, FAM168B, FAM177A1, FAM20C, FAM216A, FAM3D, FAM89B, FAXDC2, FBH1, FBLN2, FCAR, FCGBP, FCGR2A, FCGRT, FCMR, FCRLB, FERMT1, FERMT2, FEZ2, FFAR2, FGFBP1, FGFR3, FGL1, FHDC1, FHL2, FLRT3, FNBP1L, FOS, FOSL1, FOXA2, FOXC1, FOXF1, FOXQ1, FRMD3, FRMD8, FSCN1, FST, FUT4, FUT8, FZD8, GABARAPL1, GADD45G, GALNT18, GALNT4, GCNT3, GDF15, GFPT1, GIPC1, GJA1, GLTP, GMPPB, GMPR, GNE, GNG11, GNG4, GOLGB1, GPC3, GPC4, GPD1L, GPER1, GPM6B, GPR137B, GPR162, GPRC5C, GPX2, GPX3, GRHL2, GRINA, GSDMB, GSDMD, GSDME, GSKIP, GSN, GSPT2, GSTO2, GSTP1, GUCD1, GUCY1A1, H1-2, H2AC18, H2AC19, H2AC20, H2AC25, HABP2, HAS2, HAS3, HDHD3, HELZ2, HERC4, HEY1, HGD, HIP1R, HIPK2, HK2, HLA-A, HLA-DMA, HLA-DMB, HLA-DPA1, HLA-DRA, HLA-DRB4, HLA-E, HMGCS1, HMGCS2, HMOX1, HNF1B, HNF4G, HNRNPA1, HOMER2, HOXB5, HPGD, HPN, HS3ST3A1, HSD11B2, HSD17B4, HSD17B7, HSPA1A, HSPB1, HSPD1, HSPH1, ICA1, ICAM1, ID1, ID2, ID3, ID4, IDH2, IDS, IER3, IFNAR1, IFNAR2, IFNGR1, IGF2BP2, IGFBP1, IGFBP3, IGFBP4, IGFBP5, IGFBP6, IGSF3, IGSF5, IL10, IL10RB, IL11, IL13RA1, IL17RB, IL17RD, IL18BP, IL1B, IL1RAPL1, IL32, IL33, IL33R, IL4R, IL6, ILRUN, INAVA, INIP, INPPL1, INSIG1, IQGAP1, IQGAP2, IRAK2, IRF1, IRF2BP2, ITGA10, ITGA3, ITGAV, ITGB1, ITGB2, ITGB4, ITGB5, ITPKA, ITPR2, JADE3, JUNB, JUP, KANK2, KCNG1, KCNK1, KCNK12, KCNQ2, KCTD10, KDELR2, KDM2A, KDM6A, KHDRBS3, KIAA1671, KIF13B, KITLG, KLF2, KLF4, KLF9, KLHL20, KLK4, KLRC2, KMO, KRT15, KRT19, KRT20, KRT6A, KRT7, KRT75, KRT8, KRT81, KRTAP13-1, KRTAP13-2, KRTAP19-4, KRTAP19-6, KRTAP19-7, KYNU, L3HYPDH, LACTB, LAMA3, LAMB3, LAPTM4B, LARP4B, LCN2, LDOC1, LEP, LETMD1, LGALS1, LGALS2, LGALS3, LGALS4, LGMN, LIMA1, LITAF, LMO4, LMOD3, LOXL1, LOXL4, LPAR1, LRG1, LRP10, LRRC1, LRRC17, LRRC31, LRRC75B, LSS, LTAP1, LTBR, LTN1, LUM, LUZP1, LXN, LYN, LYSMD4, LYZ, MACF1, MAFB, MAGT1, MALL, MAN2B2, MAOA, MAP1B, MAP1LC3A, MAP3K11, MAP3K5, MAP3K6, MAP6D1, MAP7D1, MAPK3, MARK2, MATR3, MB, MBD4, MCCC2, MCM3AP, MCM8, ME1, MEP1A, MEST, MEX3D, MFAP4, MFGE8, MGAT1, MGP, MICAL1, MIDN, MIGA1, MIPEP, MIX23, MKLN1, MKNK2, MKX, MMD, MMP1, MMP15, MMP23B, MMP3, MMP7, MNAT1, MOB3C, MOCS1, MORF4L2, MRPL48, MRPL55, MRPS16, MSMO1, MSMP, MSN, MSX1, MT1A, MT1X, MT2A, MTCP1, MTHFD2, MTMR11, MUC1, MUC13, MUC5AC, MUCL1, MVP, MXD1, MXRA5, MYBPC1, MYC, MYH9, MYL6, MYO10, MYO18A, MYO1A, MYO1B, MYO1C, MYO5B, MYO9A, NABP1, NADK, NAMPT, NAXD, NBL1, NBPF10, NBPF20, NCEH1, NCK2, NCOA7, NEBL, NECTIN2, NEDD4L, NEDD9, NEK6, NET1, NETO1, NEU1, NEURL3, NFKB1, NFKBIA, NFKBIE, NFKBIZ, NGEF, NHSL3, NINJ1, NLGN4X, NLRP8, NMD3, NOG, NOL7, NOS2, NOSTRIN, NOX5, NPDC1, NQO1, NR2F1, NR2F2, NR3C2, NREP, NRIP3, NRP1, NRXN2, NTSR1, NUMA1, OAS3, OAT, OAZ3, OCEL1, OCIAD1, OGFR, OLFM4, ONECUT2, OPN3, OPRK1, OPTN, OSBPL7, P3H2, P4HA1, PAAF1, PACSIN2, PAK1IP1, PALLD, PAM, PAMR1, PAPPA, PAPSS2, PARM1, PARP12, PARP14, PARP9, PATJ, PBDC1, PBLD, PCDH18, PCDHB2, PCK2, PCNT, PCNX3, PCSK7, PCTP, PDE4C, PDGFRA, PDGFRB, PDIA4, PDIA5, PDX1, PDZK1IP1, PELI2, PFKFB3, PFKFB4, PGAP6, PGC, PGCKA1, PGM2, PGM5, PHACTR3, PHLDA1, PHLDA3, PHLDB1, PI3, PIEZO1, PIGC, PIGR, PIK3IP1, PIP4K2B, PLA2G10, PLA2G2A, PLA2G4F, PLA2G7, PLAAT2, PLAAT3, PLAAT4, PLAC8, PLAT, PLAU, PLD5, PLEKHA6, PLEKHF1, PLEKHS1, PLIN4, PLOD2, PLPP2, PLS1, PLS3, PLTP, PLXNB2, PMAIP1, PMP22, PNKD, PNPT1, POLD4, POLR2A, POR, PPA2, PPARG, PPIC, PPM1B, PPP1R13B, PPP1R3C, PPP2R2A, PPP2R2B, PPP3CB, PPP6R3, PPTC7, PRAC2, PRICKLE1, PRIM1, PRNP, PROM2, PROS1, PRR13, PRR15L, PRR16, PRR4, PRRX2, PRSS23, PRSS3, PRUNE2, PSAT1, PSMB10, PSMB8, PSMB9, PSMD10, PSME4, PSPH, PTBP3, PTGES, PTGS1, PTGS2, PTK7, PTP4A3, PTPRF, PYGO2, QPCT, QSOX1, RAB11FIP1, RAB15, RAB20, RAB29, RAB31, RAB32, RAB3IP, RAB5C, RAC2, RALGPS1, RAN, RAP2A, RARRES1, RARRES2, RASEF, RASL11A, RBM3, RBM47, RCAN2, RDH10, RDH5, REG1A, REG1B, REG3A, REG4, RELA, RELB, RELL1, RERE, RFFL, RGCC, RHBDF1, RHOU, RHPN2, RIDA, RIPK4, RNASE4, RNASET2, RND3, RNF103, RNF186, RNF19B, RNF213, RNF24, RO60, RPL14, RPL39L, RPL8, RPLP0, RPS6KA1, RRAGB, RRBP1, RSPH1, RTL8B, RTN1, RUSC1, RWDD2A, RXRA, S100A16, S100A2, S100A4, S100A6, S100A9, SAA1, SAMD11, SBNO2, SBSPON, SC5D, SCAMP5, SCGB2A1, SCIN, SCNN1A, SCNN1B, SCNN1G, SCPEP1, SCUBE2, SDC1, SDCBP, SDCBP2, SEC16A, SEC61A1, SELENBP1, SELENOM, SELENON, SELENOP, SEMA3A, SEMA3E, SEMA4B, SEMA4D, SEMA6A, SERPINA3, SERPINB1, SERPINB3, SERPINB5, SERTAD1, SFN, SGK1, SGSH, SH3BGRL, SH3GL2, SH3KBP1, SH3PXD2A, SHC1, SHISA2, SHISA3, SHMT1, SHROOM3, SHROOM4, SIDT2, SIRAL1, SIRT5, SIX4, SLC11A2, SLC12A2, SLC16A9, SLC22A23, SLC25A24, SLC25A29, SLC25A51, SLC26A3, SLC26A4, SLC26A6, SLC27A3, SLC2A6, SLC2A8, SLC30A2, SLC31A1, SLC31A2, SLC35D4, SLC36A1, SLC37A1, SLC37A3, SLC38A1, SLC3A1, SLC3A2, SLC40A1, SLC44A4, SLC45A3, SLC45A4, SLC4A2, SLC52A3, SLC5A1, SLC5A6, SLC6A9, SLC7A5, SLC8B1, SLC9A1, SLIT2, SLPI, SMAD6, SMAGP, SMARCA1, SMG7, SMOC1, SNCA, SND1, SNORC, SNPH, SNTB1, SNX5, SOCS2, SOD2, SORL1, SORT1, SOX21, SP8, SPARC, SPINK1, SPOCK2, SPP1, SPPL2A, SPRING1, SPRR1A, SPRY1, SPRY2, SPRY4, SPTAN1, SPTLC1, SPTSSB, SRC, SRGN, SSH3, SSPN, ST14, ST3GAL1, ST6GALNAC1, ST7, STAP2, STARD10, STARD5, STAT2, STAT3, STC1, STC2, STIM1, STK40, STOM, STRIP2, STX3, STXBP6, STYK1, SULF2, SULT1A1, SULT1C4, SUN2, SUPT5H, SURF4, SUSD6, SVIL, SWAP70, SYT11, SYTL2, SYVN1, TACC1, TACSTD2, TAGLN2, TAP1, TAPBP, TAPBPL, TAX1BP3, TBC1D20, TBK1, TBX2, TC2N, TCEAL8, TCEAL9, TCIRG1, TCN1, TCP1, TDRD7, TEAD2, TENM4, TENT5A, TESC, TFAP2A, TFCP2, TFCP2L1, TFF1, TFF2, TFF3, TGFBI, TGFBR2, TGFBR3, TGM2, TGM5, THBS1, TIMM9, TLDC2, TLE1, TM4SF20, TM9SF3, TMC5, TMCO4, TMEFF2, TMEM100, TMEM106A, TMEM125, TMEM132A, TMEM138, TMEM140, TMEM14B, TMEM156, TMEM267, TMEM41B, TMEM44, TMEM45B, TMEM50B, TMEM54, TMEM62, TMEM63B, TMEM71, TMEM79, TNC, TNFAIP1, TNFAIP2, TNFAIP3, TNFRSF11B, TNFRSF14, TNFRSF19, TNFRSF6B, TNFSF10, TNFSF14, TNIP1, TOR1B, TOX3, TP53INP1, TP53INP2, TPM1, TPM2, TPR, TPST1, TRAF3IP2, TRAFD1, TRIB3, TRIM2, TRIM47, TRIP6, TRNP1, TRPM4, TRPV6, TSC22D3, TSKU, TSPAN1, TSPAN15, TSPAN3, TSPAN6, TSPAN8, TSPAN9, TSPYL5, TTC32, TTLL6, TTYH3, TUBB2B, TUFT1, TWF2, UBA1, UBA7, UBD, UBE2G1, UBE2L6, UGT1A1, UGT1A3, UGT1A6, UGT2B10, UGT2B11, UGT2B17, UGT2B7, UQCC1, USP49, VAMP8, VASN, VAV2, VAV3, VBP1, VCAM1, VCAN, VCL, VCP, VEGFC, VNN2, VPS37D, VSIG1, VTN, VWA1, VWA5A, WASF2, WDR72, WFDC3, WLS, WNT5A, XBP1, XDH, XPO4, XPOT, XPR1, YIPF1, YPEL2, YWHAZ, ZBTB34, ZCCHC24, ZDHHC7, ZFAND1, ZFP36, ZNF185, ZNF248, ZNF430, ZNF486, ZNF503, ZNF581, ZNFX1, ZYX, ZZEF1

Column: 12964_2019_505_MOESM3_ESM.xlsx-CAF3DvsCAF2D-Symbol
Caption: Cells were seeded into 75cm**2**  Additional file 2. Array data mono vs co-cultures
Genes (1015): A2M, ABHD17C, ABHD6, ACACB, ACAD8, ACADVL, ACAP2, ACOT7, ACOX2, ACSL1, ACSL4, ACSL5, ACTA2, ACTG2, ACTN4, ADAM15, ADAM19, ADAMTS1, ADAMTS19, ADAMTS8, ADAMTSL4, ADARB1, ADCY9, ADGRA2, ADGRL2, ADH1A, ADH1B, ADH5, ADIRF, ADISSP, ADORA2A, ADSS2, AFAP1, AFTPH, AGO2, AHNAK, AHNAK2, AJUBA, AKR1B1, ALDH1A1, ALDH1L2, ALDH3B1, ALDH7A1, ALG13, ALKAL1, ALPK2, ALPL, AMPD3, AMPH, AMY1A, ANG, ANGPT1, ANGPTL2, ANKRD10, ANKRD13A, ANKRD29, ANLN, ANO1, ANTXR1, ANXA1, ANXA2, AOC3, AOX1, AP1S2, APCDD1, ARFGAP3, ARHGAP23, ARHGAP28, ARHGAP30, ARID5B, ARPC1A, ASAP3, ASB5, ASPHD1, ASPM, ATG2A, ATP1B1, ATP2B1, ATP2B4, ATP6V0B, ATP6V0E2, ATP6V1G1, ATP8B2, ATP8B4, AURKA, AXIN2, AXL, BAMBI, BCL2A1, BDKRB2, BDNF, BGN, BHLHE40, BIRC2, BIRC3, BIRC5, BMF, BMP2, BMP4, BMP6, BNIP3, BRIX1, BRSK1, BST2, BTBD3, BTG1, BTG3, BTN2A1, BUB1, C17orf58, C1QTNF5, C1R, C1S, C1orf162, C1orf198, C2CD4B, C5, CA12, CAB39, CALD1, CAMK2N1, CAND2, CAP2, CARHSP1, CASP7, CAV1, CAV2, CBS, CCDC34, CCDC80, CCL11, CCL2, CCL20, CCL3, CCL3L1, CCL3L3, CCL7, CCL8, CCN1, CCN2, CCNA2, CCNB1, CCNB2, CCND1, CCNG1, CD14, CD151, CD248, CD47, CD58, CD68, CD69, CD82, CDC20, CDC42EP3, CDC45, CDCA5, CDCP1, CDK14, CDK2AP2, CDKN3, CEBPB, CENPE, CENPF, CENPM, CENPW, CEP152, CEP55, CES2, CFB, CFH, CFI, CHI3L1, CHMP1B, CHRDL2, CIBAR1, CKAP2, CKS1B, CKS2, CLCF1, CLDN11, CLDN12, CLDN23, CLDND1, CLEC2B, CLEC2D, CMBL, CNN1, CNN2, CNTNAP1, COBLL1, COL13A1, COL14A1, COL15A1, COL16A1, COL1A1, COL1A2, COL4A1, COL4A2, COL4A5, COL4A6, COL5A1, COL6A1, COL6A2, COL7A1, COL8A1, COMT, COPZ2, COQ10B, COX17, COXFA4L3, CPA4, CPQ, CPXM1, CPZ, CREB5, CRIM1, CRISPLD2, CRTAP, CRYAB, CSF2, CSF3, CSGALNACT1, CSNK1E, CSRNP1, CST1, CTNNAL1, CTSH, CTSK, CTSS, CTSZ, CUEDC1, CXCL1, CXCL12, CXCL2, CXCL5, CXCL6, CXCL8, CYB5A, CYBRD1, CYP26B1, CYP2U1, CYP4B1, CYP4V2, DAAM1, DAB2, DACT1, DCBLD2, DCN, DDAH1, DDIT4L, DEDD2, DENND6B, DEPTOR, DHRS3, DIAPH3, DIO2, DIPK2A, DKK1, DKK3, DLG4, DLGAP5, DNAJA1, DNAJB11, DNAJB5, DNAJB9, DPP4, DPYSL2, DRAM1, DYNLT3, EAF1, EBF3, ECM2, EDNRB, EFEMP1, EFEMP2, EGFLAM, EGR2, EIF2AK3, ELF1, ELF3, ELOVL4, ENC1, ENDOD1, ENO2, ENO3, EPAS1, EPB41L2, EPDR1, EPHA4, EPSTI1, ERBB2, ERN1, ETS2, EVL, EZR, F10, F2R, F2RL2, F3, FAM20C, FAM43A, FAM89A, FAP, FBLN1, FBLN5, FBN2, FCMR, FGF2, FGF7, FGF9, FHL2, FHOD3, FICD, FILIP1L, FKBP11, FKBP1A, FKBP2, FLNC, FMOD, FNDC3A, FOXF1, FOXO1, FRMD4A, FSCN1, FST, FZD2, FZD4, FZD7, G0S2, G6PD, GABRB1, GADD45A, GAL3ST4, GAMT, GAS1, GAS6, GASK1B, GBE1, GBP1, GCH1, GCLM, GDF15, GDPD5, GFOD1, GFPT1, GFPT2, GGH, GINS2, GJA1, GJB2, GK, GLDN, GLIPR1, GLIPR2, GLIS3, GLMP, GLS, GLT8D2, GMPPA, GMPPB, GNG11, GNL3, GORAB, GPC1, GPD1L, GPNMB, GPR68, GPRC5A, GPX3, GRN, GSTM1, GSTM2, H1-0, H2AC18, H2AC19, H2AC20, H2BC21, HACD1, HADH, HBD, HBEGF, HBP1, HCFC1R1, HEG1, HERPUD1, HGF, HHEX, HIF1A, HIVEP2, HLA-DMA, HM13, HMMR, HPCAL1, HSD11B1, HSD17B2, HSD17B6, HSDL2, HSPA13, HSPA5, HSPB1, HSPB6, HSPE1, HTR2B, HYOU1, ID1, IDNK, IDO1, IER3, IFI27L1, IFI44, IFI44L, IFI6, IFIT1, IFIT2, IFIT3, IFITM1, IFITM3, IFRD1, IGDCC4, IGF2, IGF2BP3, IGFBP1, IGFBP3, IGFBP6, IL11, IL11RA, IL13RA2, IL18BP, IL18R1, IL1A, IL1B, IL1R1, IL1RN, IL23A, IL24, IL33, IL36G, IL36RN, IL4R, IL6, IL6ST, IL7R, INHBE, INKA1, INMT, INSIG1, INSIG2, IRAK2, IRX3, ISG20, ITGA2, ITGA8, ITGBL1, ITPR1, JAG1, JAZF1, JDP2, JMJD1C, KAZALD1, KCNE5, KCNG1, KCNJ2, KCNK1, KCTD13, KIF20A, KIF20B, KIFC1, KLF4, KLF6, KLF9, KLHL5, KRT19, KRT34, KRTAP1-3, KRTAP1-5, KYNU, LACTB, LAMA2, LAMA4, LAMB1, LAMB3, LARP1B, LASP1, LAYN, LBH, LBP, LDAF1, LDB2, LHFPL6, LHPP, LIF, LIMS2, LIPA, LIPG, LMCD1, LONP1, LOX, LOXL1, LOXL4, LRIG1, LRMDA, LRP3, LRRC2, LRRC20, LRRC32, LRRC49, LRRC56, LRRFIP1, LRRN3, LTBP2, LUM, MAFB, MAFF, MAFG, MAGEH1, MAMLD1, MAN1C1, MANF, MAP2K1, MAP3K6, MAP3K8, MAP6D1, MAPK3, MARCHF4, MARCKS, MARS2, MASP1, MATN2, MB21D2, MBP, MCL1, MCM4, MCM6, MCOLN2, MDK, MEF2D, MEGF9, MELK, MFAP5, MGARP, MGP, MIS12, MITF, MKX, MLLT11, MMP1, MMP10, MMP12, MMP23B, MMP3, MOAP1, MOXD1, MRGPRF, MSC, MSL3, MSRB3, MT1F, MT1G, MT1H, MT1X, MTFP1, MTHFD2L, MTHFS, MUC1, MUCL1, MX1, MX2, MXRA5, MXRA7, MYBPH, MYH10, MYL9, MYLK, MYO10, MYO1B, MYOF, NAB1, NABP1, NAMPT, NARF, NAV2, NCAPG, NCOA7, NDUFA10, NDUFV2, NECTIN3, NEK2, NEXN, NFE2L3, NFIL3, NFIX, NFKB2, NFKBIA, NFKBIZ, NINJ1, NIPAL3, NME4, NMT2, NNMT, NOTCH1, NOTCH3, NOTO, NPAS1, NPC2, NQO2, NR2F1, NR4A2, NRBP2, NRG1, NTN4, NUDT11, NUPR1, NUSAP1, NXN, OAS2, OCIAD2, ODC1, OLFML2B, OLFML3, OPTN, OSBPL10, OSBPL1A, OSGIN1, OSGIN2, OSR1, OXTR, P3H2, PALM, PALM2AKAP2, PAPPA, PAPSS2, PAQR4, PAQR5, PARM1, PARP9, PARVA, PBK, PBX3, PBXIP1, PCDHB2, PCLAF, PCMTD1, PCOLCE, PCSK1, PCYOX1, PDE4B, PDE5A, PDE8B, PDGFD, PDGFRB, PDGFRL, PDIA4, PDK4, PDLIM1, PDLIM4, PDXP, PEA15, PELI2, PF4V1, PFKFB3, PFKFB4, PGM5, PHGDH, PHLDA1, PHLDA3, PI3, PID1, PIEZO2, PIGA, PIGK, PIM2, PIM3, PIMREG, PITPNC1, PITPNM1, PKDCC, PLA1A, PLA2G4A, PLAAT3, PLAAT4, PLAU, PLAUR, PLEKHA6, PLK2, PLPP1, PLPP3, PLSCR3, PMAIP1, PMP22, PNMA2, PNPLA8, POC1A, PODN, PPARG, PPP1R3C, PPP2R1B, PRAG1, PRC1, PRDM1, PRICKLE1, PRMT1, PRMT2, PROCR, PRR16, PRRX1, PRXL2A, PSAT1, PSG1, PSG3, PSG4, PSG5, PSG6, PSG7, PTGER4, PTGFR, PTGR1, PTGS1, PTGS2, PTK7, PTN, PTPRE, PTPRF, PTTG1, PYGL, PYROXD2, QPRT, RAB11FIP1, RAB38, RAB3IL1, RAB40B, RAB7B, RAC2, RACGAP1, RAD51AP1, RALA, RARRES1, RASD1, RASGRP3, RBBP4, RCAN1, RECK, REEP2, REG1B, RELB, RELL1, RERE, RFTN2, RGS11, RGS4, RGS5, RHOBTB3, RHOU, RIPK2, RIPOR2, RIPOR3, RMI2, RNASET2, ROR1, RPGR, RPL14, RPS29, RPS6KA3, RRAS, RRP12, RTL6, S100A9, SALL1, SASH1, SAT1, SBSPON, SCARA3, SCARF2, SCG5, SCUBE3, SDC1, SDE2, SDF2L1, SEC11C, SEC23B, SELENOK, SELENOS, SEMA3B, SEMA5A, SERINC2, SERPINB2, SERPINB4, SERPINB7, SERPINB8, SERPINF1, SGK1, SH2D4A, SH2D5, SH3BP4, SIDT2, SIRPA, SKA2, SKP2, SLAIN1, SLC10A7, SLC11A2, SLC12A8, SLC14A1, SLC16A6, SLC18B1, SLC20A2, SLC22A4, SLC23A2, SLC25A15, SLC25A23, SLC25A24, SLC25A3, SLC25A37, SLC26A6, SLC27A6, SLC2A12, SLC33A1, SLC39A14, SLC40A1, SLC43A3, SLC44A2, SLC6A15, SLC71A2, SLC7A2, SLC8B1, SLC9B2, SLCO2A1, SLIT2, SMAD6, SMOX, SMPD1, SMPDL3A, SMTN, SMYD3, SNCA, SNTB2, SOCS2, SOCS3, SOD2, SOD3, SOX4, SPARC, SPATA18, SPATA20, SPATS2L, SPC24, SPCS2, SPOCD1, SPRY1, SPRY2, SPRY4, SPTSSA, SRP54, SSTR1, ST3GAL1, STAG2, STARD5, STC1, STC2, STEAP3, STING1, STK38, STK38L, STN1, STOM, STRADB, STX11, SULF1, SUMF1, SUSD6, SVEP1, SYNC, SYNE3, SYNGR1, SYPL2, SYTL2, SYVN1, TACC1, TACC2, TAGLN, TAGLN2, TBC1D15, TBC1D19, TBC1D2, TBK1, TBX2, TBX3, TBXAS1, TCEA2, TCEA3, TCIM, TEK, TENT5C, TERF1, TFB1M, TFPI2, TGFB1I1, TGFBR2, TGIF1, TGM2, THBD, THBS1, THBS2, THRA, THY1, TIMM21, TIPARP, TK1, TLCD1, TLN1, TM6SF1, TMEM106C, TMEM119, TMEM130, TMEM132A, TMEM150A, TMEM156, TMEM158, TMEM175, TMEM176A, TMEM176B, TMEM26, TMEM45A, TMEM47, TMEM97, TMOD1, TMTC1, TMX4, TNC, TNFAIP3, TNFAIP6, TNFRSF12A, TNFRSF19, TNFSF10, TNFSF12, TNIP1, TNS3, TOP2A, TP53, TP53BP2, TPBG, TPI1, TPM1, TPM2, TPX2, TRAF3IP2, TRAM2, TREM1, TRIB1, TRIM22, TRIOBP, TRIP13, TRNP1, TRPM4, TRPV2, TSC22D1, TSKU, TSPAN10, TSPAN12, TSPAN13, TSPAN3, TSPAN4, TSPAN5, TSPO, TTC29, TUBB3, TUBB6, TWIST1, TXNDC12, TXNIP, TXNRD1, TYMS, UBA5, UBA7, UBASH3B, UBE2C, UBE2J1, UCN2, UFM1, UHRF1, UQCRC1, UROS, VAMP1, VAT1L, VCAM1, VCAN, VEGFA, VEGFC, VGLL3, VIM, VNN2, VSIR, VTN, VWA5A, WFDC1, WLS, WNT2, WNT2B, WNT5A, XAF1, YPEL1, YRDC, ZBTB21, ZC3H12A, ZC3H12C, ZEB2, ZFP36, ZFP36L2, ZMAT3, ZNF217, ZNF365, ZNF503, ZNF697, ZSCAN16, ZSWIM4
